Source: Rummagene, which extracts columns of genes from supplementary tables. Genes are given as human symbols even where the study used another organism, and not in the table's order.

Genes (56): BCL2L1, BOLL, BZW1, CCND3, CDC42, CDK4, CDK6, CNBP, CNDP2, DUSP1, E2F3, EEF1E1, ELAVL1, ENO1, ETFDH, EWSR1, FGF9, FOS, GADD45A, GSN, HES1, HMGA2, HMGB1, IGF1, JUN, MAD1L1, MAZ, MCTS1, MEF2A, MMP2, MTAP, MTMR9, MYCN, NCOA1, ODC1, OGT, OSGIN2, PBX1, PCM1, PCNA, PLXNA1, PNN, PRP4K, PTP4A1, RAB15, RAB1B, RAB8A, RAP2C, SPRED1, SRSF10, SSPN, TRMU, TUBE1, U2AF1, YWHAZ, ZFR
Column: mv-v16-828.nxml--Gene_symbol
Caption: and downregulated genes post Ep-CAM knockdown (Figure 6) are provided in Table 1 and **Table 2**  Down-regulated genes identified by microarray post EpCAM Knock-down in Y79FGF9FOSJUNE2F3PCNAHMGA2HES1CCND3GADD45AELAVL1NCOA1ETFDHMTMR9PTP4A1CNBPENO1IGF1EWSR1SPRED1CDC42MMP2PLXNA1MEF2AMTAPYWHAZDUSP1MCTS1RAP2CRAB8ASSPNRAB1BRAB15MYCNDNAJA3)ODC1GSNBCL2L1HMGB1BOLLTUBE1EEF1E1MAD1L1MAZOGTU2AF1TRMUCNDP2PNNPCM1PBX1OSGIN2ZFRPRPF4BFUSIP1BZW1CDK6CDK4

Paper: PMC2866575
